Paper: PMC5845582
Gene lists read by software from the paper's tables and supplementary files (Rummagene). Names were converted to human gene symbols, whatever the organism studied; row order is not kept.

Column: data_sheet_4.XLSX-10_nM_SNa-Name
Caption: Click here for additional data file
Genes (67): ABCC9 ABHD14A ABL2 ANXA4 ARHGDIA CALD1 CCT2 CCT6A CCT7 CDH2 CFL2 CNBP CNN2 CNN3 COL1A1 COL1A2 COX4I1 CRABP2 CTSL DBI DBN1 EFHD1 EPRS1 FGFR1 GLO1 GSTM1 HBP1 HMGN2 HNRNPAB IDH1 IMMT KHDRBS1 LIN7C LRPAP1 MANF MDH2 MMRN2 MOB1A MYH10 NDUFS3 NPPC PAWR PDCD10 PDLIM4 PGK1 PLS3 PRDX1 RAB43 RPL22 RPL27 RPL30 RPS10 RPS19 RTRAF SH3KBP1 SNAP29 SPTAN1 SRSF4 TAGLN TMSB10 TXNDC5 UNC13D USP47 VBP1 VDAC1 WASF2 YWHAB

Column: data_sheet_4.XLSX-100_nM_SNa-Name
Caption: Click here for additional data file
Genes (120): ABI2 ACO2 ADA AK3 ANO1 ANP32A ARL6IP1 ARPC2 ARPC5L ATP6V1C1 BASP1 BLOC1S4 CAPNS1 CAPZB CD99 CDC42EP4 CHMP1A CLINT1 CLIP1 CLNS1A COPB1 COPS4 COPS8 CRIP2 CSRP1 CSTF2 CTNNA2 CTSD DAB2 DBNL DCLK1 DNM2 DTD1 EEF2 EIF3I EIF3M EIF4A1 EIF4G1 EIF4H EIF5B ELAVL1 EPS15 ERO1A FABP7 FBL FDPS FILIP1L FKBP1A FSTL1 GIPC1 GNAO1 GPI H2AX HIP1 HSP90AB1 HSPA4 HSPA5 ICMT IGBP1 IGF2BP2 ITSN1 JUN LIMA1 MAPK3 MED22 METAP1 MYH11 NARS1 NDUFS4 NFYB NINL NR5A1 NUP35 OLA1 OPTN PABPC1 PDCD4 PDZD2 PHB2 PLS3 PRDX3 PSMB5 PSMD3 PTPA PURA PYCR1 QKI RPL26 RPS7 RRAS RTRAF RUVBL1 SAR1B SLC9A1 SMARCC2 SMC6 SNCG SND1 SOD2 SORBS1 SPTAN1 SPTBN1 SRSF1 TAX1BP3 TIA1 TIMM50 TJP1 TLN1 TPP1 TSN U2AF2 UACA UBE2D1 UCHL1 UCHL5 UGDH UNC45A VPS4A YAP1 YBX1

Column: data_sheet_4.XLSX-1000_nM_Nerve_fibre_regen-Name
Caption: Click here for additional data file
Genes (61): AHNAK ANP32A BASP1 CALD1 CD99 CDH2 CLIP2 CRK CSRP1 CTNND1 CTTN DAB2 DBN1 DCLK1 DYNC1I2 EEF2 EIF4A1 ENO2 FABP7 FKBP1A FKBP4 FNBP1L GJA1 GMFB GNAO1 GPI HIP1 HNRNPK HNRNPR HSPA1A HSPA5 ITSN1 JUN KMT2A KTN1 LAMC1 MAP7D1 MAPK3 MSN NR5A1 PDCD10 PGRMC1 RAC1 RACK1 RPL4 RTN4 SH3GLB1 SLC9A1 SOD2 SORBS1 SPTAN1 SPTBN1 SYNE2 TMOD2 TPM3 TPM4 TXN UBE2V2 YBX1 YWHAB YWHAZ

Column: data_sheet_4.XLSX-1000_nM_Gap_Tight_Junc-Name
Caption: Click here for additional data file
Genes (17): ANXA1 ANXA2 CDH2 CGNL1 CTNNA1 CTTN DBN1 DNM2 GJA1 GNAO1 HSPA4 MAPK3 RAC1 SORBS1 SPTBN1 TJP1 VCL

Column: data_sheet_4.XLSX-1000_nM_Disease_Pathways-Name
Caption: Click here for additional data file
Genes (50): ACO2 ANP32A APEX1 CALR CD2AP CDH2 CKB COPS8 CSNK2A2 CTSD CTSL DBN1 DNM2 EEF2 EIF2S1 EIF4G1 ENO1 FABP3 FKBP1A GJA1 GMFB GSTP1 GSTT1 HSPA1A HSPA5 HSPA9 ICMT ITSN1 JUN KLC1 MAPK3 NPC2 OLA1 OPTN PARK7 PRDX1 RAC1 RPS3 RTN4 S100A9 SNCG SOD2 SPTBN1 TPP1 TXN UACA UCHL1 VCP VDAC1 VPS4A
